Gene lists read by software from the paper's tables and supplementary files (Rummagene). Names were converted to human gene symbols, whatever the organism studied; row order is not kept.

Genes (535): AASS, ABCB10, ABCB7, ABHD10, ACAA2, ACAD9, ACADM, ACADVL, ACAT1, ACLY, ACO2, ACOT13, ACOT9, ACSF2, ACSF3, ACSS3, ACTR3, ADH5, AFG3L2, AHCY, AHNAK, AK3, AK4, ALDH18A1, ALDH1B1, ALDH4A1, ALDH5A1, ALDH6A1, ALDH7A1, ALDH9A1, ALDOA, ANO10, ANXA1, ANXA2, ANXA6, ARCN1, ARFGAP1, ARPC2, ARPC3, ATAD3A, ATP5F1A, ATP5F1B, ATP5F1C, ATP5F1D, ATP5F1E, ATP5MG, ATP5PB, ATP5PD, ATP5PF, ATP5PO, ATPAF2, BAG2, BCAP31, BCAT2, BTF3, C1QBP, CACYBP, CAD, CALD1, CALR, CALU, CAND1, CAP1, CAPNS1, CAPZA1, CAPZB, CARS2, CBX3, CCT2, CCT3, CCT5, CCT6A, CCT7, CCT8, CDK1, CFL1, CHCHD3, CINP, CISD1, CKAP4, CLASP1, CLIC4, CLTC, CLTCL1, CNN3, CNP, COASY, COMMD3, COPA, COPB1, COPS2, CORO1C, COX4I1, COX5B, CPOX, CRYZ, CS, CSDE1, CSRP1, CSTB, CYCS, DAP3, DARS1, DARS2, DBI, DBT, DDAH2, DDX1, DDX5, DECR1, DHODH, DHRS2, DLAT, DLD, DMAC2L, DNAJA3, DNAJB1, DNAJC9, DOCK7, DSP, DTYMK, DUSP3, DYNC1H1, EARS2, ECH1, ECHDC1, ECHS1, ECI2, EEF1A1, EEF1B2, EEF1D, EEF1G, EEF2, EIF3A, EIF3L, EIF4A1, EIF4E, EIF5, ELAC2, ENO1, ERH, ERLIN1, ERO1A, ETFA, ETFB, ETHE1, EZR, FABP5, FAHD1, FASN, FASTKD1, FASTKD4, FBL, FEN1, FH, FKBP2, FKBP3, FKBP4, FLII, FLNA, FLNB, FLNC, FUBP1, G3BP1, G6PD, GAPDH, GARS1, GFM2, GLO1, GLS, GLUD1, GMFB, GORASP2, GOT2, GPT2, GRPEL2, GSPT1, GSTK1, GUF1, H1-4, H2BC12, H3C1, H4C1, HADH, HADHA, HADHB, HDHD5, HNRNPA3, HNRNPC, HNRNPD, HNRNPDL, HNRNPH1, HNRNPH3, HNRNPK, HNRNPL, HNRNPU, HSD17B4, HSP90AA1, HSP90AB1, HSP90B1, HSPA1A, HSPA4, HSPA5, HSPA8, HSPA9, HSPB1, HSPD1, HSPE1, HYOU1, IARS2, IDE, IDH2, IDH3B, IDH3G, IMMT, IQGAP1, ITGA3, IVD, KGD4, KIF5B, KIF5C, KPNA2, KPNB1, KRT1, KRT14, KRT17, KRT18, KRT8, KTN1, LACTB, LAP3, LARS2, LASP1, LDHA, LDHB, LGALS1, LIG1, LMNA, LMNB2, LONP1, LRPPRC, LRRC40, LYRM4, MACF1, MAGEA4, MAP2K1, MATR3, MCCC2, MCM6, MCU, MCUR1, MDH1, MDH2, ME2, MESD, MIPEP, MMUT, MPRIP, MRM1, MRM3, MRPL12, MRPL19, MRPL20, MRPL21, MRPL27, MRPL39, MRPL45, MRPL47, MRPL49, MRPS18A, MRPS2, MRPS22, MRPS25, MRPS5, MRPS7, MSN, MT2A, MTHFD1, MTHFD1L, MTHFD2, MTHFS, MTIF2, MYG1, MYH9, NAP1L4, NARS2, NASP, NAXE, NDUFA2, NDUFA9, NDUFB6, NES, NFU1, NIPSNAP1, NIPSNAP2, NIPSNAP3A, NLN, NNT, NOMO1, NONO, NPEPPS, NPLOC4, NPM1, NT5DC3, NUBPL, NUCLEOLIN, NUDC, OAT, OCIAD2, OGDH, OLA1, OPA1, OSGEPL1, OXCT1, P4HB, PABPC1, PABPC4, PAFAH1B1, PAFAH1B2, PAICS, PARK7, PBK, PC, PCBD2, PCBP2, PCCA, PCK2, PCNA, PDE12, PDHA1, PDHX, PDIA3, PDIA4, PDIA6, PDPR, PFDN5, PFKP, PFN1, PGAM1, PGK1, PGRMC1, PHB1, PITPNA, PITRM1, PKM, PLEC, PLIN3, PLOD1, PLOD3, PLS3, PMPCA, PMPCB, PNPT1, POLR2J, PPA2, PPIA, PPIB, PPIF, PRDX1, PRDX5, PRKAA1, PRKCSH, PRPF19, PSMA1, PSMA2, PSMA3, PSMA4, PSMB2, PSMB3, PSMD10, PSMD12, PSMD13, PSMD2, PSMD3, PTCD1, PTGES3, PTPMT1, PTRHD1, PUS1, PYGL, RAB11B, RABGGTA, RAN, RANBP1, RARS1, RARS2, RBMX, RCC2, RDX, RECQL, RPL10A, RPL11, RPL12, RPL13A, RPL17, RPL19, RPL22, RPL23, RPL23A, RPL26, RPL27, RPL29, RPL3, RPL31, RPL34, RPL35, RPL36, RPL38, RPL4, RPL5, RPL6, RPL7, RPL7A, RPL8, RPL9, RPLP0, RPN1, RPS11, RPS13, RPS15A, RPS16, RPS17, RPS18, RPS19, RPS2, RPS20, RPS23, RPS24, RPS25, RPS3, RPS3A, RPS4X, RPS6, RPS7, RPS9, S100A10, S100A2, SARS2, SDHA, SERBP1, SERPINH1, SET, SF3A2, SFPQ, SFXN1, SFXN3, SHMT2, SLC25A1, SLC25A13, SLC25A24, SLC25A3, SLC25A5, SLC25A6, SLC3A2, SLC7A5, SMAP1, SMC4, SMU1, SND1, SOD1, SOD2, SPCS2, SPG7, SPRYD4, SPTAN1, SPTBN1, SRSF3, SSBP1, ST13, STIP1, STMN1, STOML2, STRN3, SUB1, SUCLA2, SUCLG1, SUCLG2, SUPT16H, SUPV3L1, TALDO1, TARS2, TASOR, TBCB, TCP1, TEFM, TFB2M, TIAL1, TIMM44, TLN1, TMEM109, TMEM126A, TOP1MT, TPI1, TPM2, TPM3, TRAP1, TRMT10C, TRMU, TSFM, TTN, TUBA1B, TUBB2B, TUFM, TWF1, TWF2, TXN, TXNRD1, TXNRD2, TYMS, UBA1, UBE2K, UBE2L3, UBR4, UGDH, UGGT1, UGP2, UQCRB, UQCRC2, UQCRFS1, VARS2, VCL, VCP, VDAC1, VIM, VPS28, VPS45, VWA8, WARS2, XPO1, XRCC5, YARS1, YARS2, YWHAB, YWHAE, YWHAZ
Column: 42003_2025_8878_MOESM3_ESM.xlsx-ETOPvsNC-Gene_name

Paper: PMC12537947
